Source: Rummagene, which extracts columns of genes from supplementary tables. Genes are given as human symbols even where the study used another organism, and not in the table's order.

Genes (13): ASXL1, CALR, CBL, DNMT3A, EZH2, JAK2, MPL, SF3B1, SH2B3, SRSF2, TET2, TP53, U2AF1
Column: mpp-0025-0501.nxml--Mutations

Paper: PMC5588514
